Paper: PMC13587574
Gene lists read by software from the paper's tables and supplementary files (Rummagene). Names were converted to human gene symbols, whatever the organism studied; row order is not kept.

Column: ZEPT_A_2709319_SM5878.xlsx-Supp_11-Unnamed_1; ZEPT_A_2709319_SM5878.xlsx-Supp_13-Unnamed_1
Genes (367): H1-5, UBE2C, TMEM115, CIMIP7, OR11A1, SLC35A4, TNKS, PLEKHM1, H1-3, BTN1A1, HYAL1, STH, OR2H2, USP4, DPYSL5, CAMKV, SERPING1, FAM111A, ELMO2, ANAPC4, PSMD12, H1-1, ANO10, SCAND3, H4C7, CDHR4, TMA7, IP6K1, H1-6, WDR6, H2BC12, SRPK2, BTN3A1, HIGD1B, KMT2E, GABBR1, PLCL2, IQCN, SLC12A5, SLC25A20, GRM8, FES, LSM4, CYB561D2, ZSWIM6, ZMYM4, INPP5B, SNX8, CARD19, TRIM54, AMT, BSN, NOS1, HMGN4, NCKIPSD, ERI1, CYP2W1, GALNT16, WNT9B, MDGA2, DIMT1, GNAI2, GPX5, UBA7, OMG, CCDC60, ITGB6, FOXP1, USP19, PURA, SEMA3F, PAIP2, RBM5, TRAF3, CKB, BAG5, ZNF311, OR10C1, HYAL3, ZSCAN9, TMX2, WNT3, TMEM184A, RINT1, GLYATL1, RASSF1, SPACA3, CACNA2D2, NPRL2, P2RX3, FAM228B, DNAAF19, CTNND1, TUSC2, SUDS3, ANKRD9, C3orf62, VSIG10, SP8, PREB, ZNF165, QRICH1, SLC4A1AP, GASK1A, SDK1, SF3A3, GRIA1, PCLO, CFTR, MEN1, PDE4B, PATL1, HBEGF, OR14J1, H3C4, H2BC13, SNRK, PSMG3, H2AC12, MAPRE3, TCF4, LRFN5, IPO11, CACNA1E, ESR1, EFCAB13, CRYZ, LSMEM2, ARHGAP27, PPP1R26, PHF2, MON1A, HEXIM2, ARL17A, HYAL2, H4C11, CNTF, RHOA, GPX6, FAM187A, OR2B2, H2AC4, BTN3A3, DTX4, RHBDL3, GFAP, NKAPL, H4C6, RBM6, CD40, H3C10, HGF, OR2J1, H4C2, MAFK, TXNL1, ZKSCAN4, CYSTM1, HEXIM1, DCAF5, TMCO6, GLYATL2, H2AC14, MDFIC, DCC, GNAT1, H2AC7, CHRNA5, H4C9, H3C2, PCIF1, YPEL4, SELENOH, JAK1, CRHR1, INKA1, IMPDH2, GPX1, H4C8, SPATA25, ARL17B, H3C8, TYW3, RHOT1, ZNF484, ZSCAN12, SMTNL1, H4C1, EFTUD2, MAPKAPK3, EFNA5, SPATA32, H3C1, FZD2, ZNF197, DNAJC5G, KHK, MPV17L2, TBC1D5, LPXN, GMPPB, SP4, DNAH11, ELFN1, SLC39A9, OLFM1, H4C5, NRG2, LRMDA, ZKSCAN8, TAOK3, TMEM35B, H2AC11, ZNF322, NCOA5, MST1R, ZNF660, UTP6, NICN1, NUDT1, ADGRB1, NAALADL1, OSCP1, SSRP1, WSB2, CNTNAP5, LRRC53, SLC43A1, CTSA, SLC30A3, FURIN, KPNA2, ZNF391, OR2W1, SLC71A2, TCTA, SUZ12, COPRS, OR5AK2, ARHGAP15, ZFP91, TRAIP, TRIM27, PRSS16, BTBD18, KRABD1, DBF4B, MAN2A1, OR12D3, AMN, NAA38, C17orf58, ZSWIM1, DNALI1, CPD, FBXL17, EPHA10, JUND, FOXP2, CNOT12, KIAA0319L, FAM120AOS, H2AC16, APLNR, TIMD4, FMNL1, OR2B3, WIPI1, OR12D2, ERH, FAM114A2, OR5V1, C3orf18, POM121L2, SGCD, RNF123, ABT1, H3C11, APEH, KANSL1, MRM2, DEPDC1B, LINGO1, SF3B6, UBD, DALRD3, BTN3A2, TIMM10, NCAM1, H4C3, ZSCAN23, TMEM106B, SLC4A9, HFE, MAPT, H3C12, RFC5, INTS1, GJC1, MED19, CCDC51, P4HTM, ZNF184, H2BC1, LRRC37A3, ASCC3, ZSCAN31, CXXC5, MST1, LRRC37B, MAS1L, AMIGO3, TCAIM, BDNF, ZKSCAN3, SNIP1, SPPL2C, HEMK1, PGBD1, PEBP1, PFDN1, MAD1L1, THSD7B, OR2J3, BTN2A1, PGPEP1, NMT1, ANGEL2, IHO1, H2BC11, NSF, DCAKD, MRPL49, ATRAID, ZSCAN16, IFRD2, ZDHHC5, ATRIP, H2BC15, EIF3B, TFAP2E, CAD, OR2J2, FAM120A, TSNARE1, H1-2, SATB1, CLP1, OR2B6, CGREF1, AGO1, CDC42BPG, SLC5A6, NEURL2, ZMYND10, RBFOX1, MARK3, SORCS3, FAU, WDR7, TANK, MANEAL, BPTF, OR2H1, LAMB2, BTN2A2, PPP1R3A

Column: ZEPT_A_2709319_SM5878.xlsx-Supp_11-Unnamed_2
Genes (353): SRPK2, SCAND3, GRIA1, DTX4, RINT1, THSD7B, H2BC11, NCKIPSD, PPP1R26, MON1A, UBE2C, FOXP2, YPEL4, AMT, SNIP1, KHK, SPACA3, OR2B6, ERH, MRPL49, PSMG3, INTS1, ZKSCAN3, FES, ASCC3, LSMEM2, TSNARE1, SPPL2C, SLC43A1, H2BC15, GRM8, OR2J1, CAD, POM121L2, CYSTM1, NAA80, MDFIC, EFNA5, DALRD3, ZMYND10, FMNL1, RBFOX1, SDK1, MRM2, UBA7, SUZ12, SLC30A3, ELMO2, SNX8, SP4, ZSCAN16, AMIGO3, PEBP1, C3orf62, NICN1, ANGEL2, MAPKAPK3, HYAL1, IHO1, DNALI1, ZNF391, PDE4B, NUDT1, CIMIP7, PURA, MAD1L1, DBF4B, NSF, PCIF1, OR2H2, ZNF660, BSN, CHRNA5, IP6K1, DNAH11, GNAI2, ANAPC4, FOXP1, SLC12A5, BTN3A3, H2BC12, TRAF3, BAG5, CNOT12, TCAIM, OR2W1, C8orf90, RHBDL3, ZFP91, USP19, DIMT1, SLC4A9, TYW3, BTN2A2, H2BC1, MED19, SF3A3, LRRC37B, NRG2, SEMA3F, C3orf18, CRHR1, TIMD4, EFTUD2, PATL1, IFRD2, ZSCAN31, OR2J2, H4C8, LSM4, KANSL1, NAALADL1, MST1R, TRAIP, GPX1, ARHGAP27, OR10C1, KPNA2, H1-6, HMGN4, FAM120A, LSM8, H4C11, DCAF5, FAM228B, ZNF322, LRFN5, ZSWIM6, TMCO6, PREB, OLFM1, TIMM10, TCTA, SLC39A9, ARL17B, CAMKV, MAPRE3, ZKSCAN4, ERI1, ADGRB1, TUSC2, ESR1, CDHR4, DNAAF19, GPX5, ATRIP, BTN1A1, TANK, CXXC5, FAM114A2, PGPEP1, NOS1, MAPT, QARS1, P4HTM, TCF4, ZNF165, SLC4A1AP, HYAL3, C17orf58, RBM5, GMPPB, NCAM1, RFC5, OR5AK2, MAFK, FURIN, TMEM35B, NKAPL, BTN3A2, COPRS, SGCD, OR2B2, H2BC13, MAS1L, BPTF, SP8, CCDC51, OR12D3, DEPDC1B, ARL17A, DCAKD, ZNF311, PFDN1, NPRL2, TMEM106B, WNT3, MEN1, CACNA2D2, MANEAL, SLC35A4, WNT9B, H1-5, HYAL2, CPD, TRIM27, JUND, OR11A1, PLCL2, SF3B6, SMTNL1, UTP6, ABT1, TMX2, ELFN1, INKA1, QRICH1, OR2H1, OMG, CARD19, CNTF, FAM111A, CRYZ, SLC71A2, EIF3B, CTSA, HGF, ZSWIM1, H2AC7, LRRC53, CD40, SSRP1, TMEM115, NEURL2, GASK1A, H4C3, AGO1, LAMB2, TRIM54, H1-1, TMEM184A, ZNF484, LRRC37A3, SATB1, ANKRD9, ZKSCAN8, TFAP2E, JAK1, LPXN, TXNL1, ATRAID, PRSS16, H2AC11, DNAJC5G, ANO10, ZMYM4, OR14J1, OR2B3, FBXL17, USP4, HBEGF, APLNR, WIPI1, KRABD1, RASSF1, IQCN, SUDS3, H1-2, H1-3, BTN2A1, DPYSL5, CGREF1, TAOK3, GLYATL2, DCC, CFTR, VSIG10, PCLO, ZSCAN12, HEMK1, SPATA32, IPO11, RNF123, FAM187A, TBC1D5, HFE, RHOT1, KMT2E, MDGA2, PPP1R3A, WDR7, UBD, SLC5A6, LRMDA, MARK3, GLYATL1, BTBD18, CACNA1E, GNAT1, NCOA5, SNRK, P2RX3, FZD2, H3C12, ZNF184, CLP1, SPATA25, AMN, ZSCAN9, CYP2W1, TNKS, CYB561D2, CCDC60, CTNND1, RHOA, HEXIM1, PAIP2, PLEKHM1, GJC1, TMA7, WSB2, GFAP, WDR6, PSMD12, SLC25A20, FAU, PHF2, IMPDH2, EPHA10, CNTNAP5, BDNF, HIGD1B, CDC42BPG, MST1, ITGB6, FAM120AOS, GALNT16, PGBD1, CKB, KIAA0319L, EFCAB13, ZDHHC5, ARHGAP15, INPP5B, MAN2A1, GABBR1, NMT1, BTN3A1, HEXIM2, OSCP1, SORCS3, APEH, ZSCAN23, LINGO1, RBM6, OR5V1, OR2J3, SERPING1, GPX6, SELENOH, STH, MPV17L2, H3C4

Column: ZEPT_A_2709319_SM5878.xlsx-Supp_15-Unnamed_1
Genes (365): TFAP2E, INTS1, IFRD2, HMGN4, TMEM184A, ASCC3, PGBD1, TRIM27, ANGEL2, OR2J2, CCDC60, NKAPL, SLC30A3, ZSCAN31, NOS1, H3C8, NCOA5, TUSC2, SMTNL1, C3orf18, JUND, TMEM115, PEBP1, WNT9B, MAD1L1, OSCP1, ZKSCAN4, PLEKHM1, GLYATL2, GFAP, TCTA, SUDS3, OR10C1, UBE2C, ZDHHC5, DIMT1, SNRK, H2BC15, CDHR4, ARHGAP15, CXXC5, TCF4, GALNT16, TYW3, SF3B6, ZNF322, OLFM1, SLC71A2, C17orf58, RHOT1, OR2H1, EIF3B, TCAIM, ARL17A, UBD, ZSWIM1, TIMD4, H2AC14, RFC5, BSN, FBXL17, SNX8, NICN1, H2AC11, GPX6, MAN2A1, RINT1, FAM120A, H2AC4, H4C11, ESR1, COPRS, USP19, OR5AK2, CACNA2D2, NSF, OR2J3, TBC1D5, H2AC12, EFTUD2, ABT1, CFTR, RBFOX1, GPX5, NEURL2, TMEM106B, BPTF, RBM5, EFCAB13, SP4, GRIA1, EFNA5, QRICH1, C3orf62, MAPRE3, OMG, DNAJC5G, NUDT1, USP4, HEMK1, NRG2, H2AC16, SSRP1, BTN2A2, H3C11, OR12D3, TXNL1, LSM4, SPATA32, PCLO, TAOK3, KRABD1, MON1A, AMIGO3, SPPL2C, OR2H2, WNT3, HYAL2, MAS1L, CCDC51, WDR6, HBEGF, ZNF660, WSB2, SNIP1, KANSL1, CTNND1, DNALI1, UBA7, LRMDA, MAPT, LINGO1, RASSF1, ZMYM4, DNAAF19, CKB, MRM2, MANEAL, MARK3, GNAT1, TMCO6, NAALADL1, H4C1, ZNF165, MAFK, GRM8, SORCS3, OR11A1, H2BC12, FAM120AOS, ELMO2, ZKSCAN3, LPXN, CYB561D2, JAK1, ADGRB1, DTX4, UTP6, POM121L2, CARD19, FAU, VSIG10, OR2B6, IQCN, SCAND3, HYAL1, SPACA3, CGREF1, INPP5B, H1-5, ELFN1, ANAPC4, THSD7B, DEPDC1B, H1-2, LSMEM2, SP8, FAM187A, H4C3, TRIM54, CYP2W1, PPP1R3A, MST1R, KPNA2, DALRD3, PCIF1, TSNARE1, SLC25A20, FAM114A2, NPRL2, BTBD18, HYAL3, ZSCAN9, YPEL4, ERI1, RHOA, CYSTM1, ZNF184, HEXIM1, ANKRD9, TMX2, ZSCAN12, MDFIC, ZNF311, PAIP2, WIPI1, TNKS, ZNF391, APEH, H2AC7, IHO1, H1-1, TMA7, RHBDL3, RBM6, PSMG3, CPD, H4C6, GMPPB, BTN3A3, SLC39A9, GJC1, BTN3A1, PRSS16, LRRC53, GPX1, TMEM35B, DPYSL5, MAPKAPK3, LRRC37B, TANK, CAMKV, PATL1, SLC35A4, APLNR, FZD2, CTSA, H1-6, CNTF, H3C1, IP6K1, ZNF197, ERH, MPV17L2, ZNF484, DNAH11, TRAIP, CNOT12, IPO11, DBF4B, H3C2, OR5V1, DCAF5, SLC5A6, FOXP1, MEN1, OR2J1, WDR7, H3C12, SUZ12, H3C10, P4HTM, OR12D2, SLC43A1, ZFP91, H2BC1, FURIN, HGF, ATRAID, PURA, KMT2E, ARHGAP27, BTN2A1, KHK, CD40, PSMD12, CIMIP7, MRPL49, ZSCAN16, P2RX3, SRPK2, H2BC13, TIMM10, KIAA0319L, H4C9, ATRIP, ARL17B, FAM111A, MST1, BDNF, SGCD, H4C5, FMNL1, PDE4B, LRFN5, CLP1, SATB1, SF3A3, ZMYND10, SERPING1, DCAKD, CAD, ITGB6, INKA1, CNTNAP5, FAM228B, BTN3A2, STH, FOXP2, MDGA2, SEMA3F, BTN1A1, SLC4A9, GABBR1, CACNA1E, DCC, TRAF3, BAG5, CHRNA5, CRYZ, GLYATL1, AGO1, NCKIPSD, GNAI2, H4C2, ZSWIM6, HIGD1B, GASK1A, H4C8, H3C4, PFDN1, NMT1, HFE, SLC4A1AP, SLC12A5, AMN, ZSCAN23, PREB, PGPEP1, ANO10, HEXIM2, PPP1R26, OR2B2, OR2W1, ZKSCAN8, OR2B3, CDC42BPG, AMT, PLCL2, PHF2, H4C7, NAA38, OR14J1, SDK1, SELENOH, NCAM1, RNF123, H2BC11, MED19, EPHA10, CRHR1, IMPDH2, LAMB2, FES, H1-3
